Gene lists read by software from the paper's tables and supplementary files (Rummagene). Names were converted to human gene symbols, whatever the organism studied; row order is not kept.

Genes (10): F9, F3, F10, F12, ATP5PF, F7, F5, F2, F11, F8
Column: phytokeys-255-085_article-146942__-s001.xlsx-Supplementary_materials_7-DNA_sample_nr

Paper: PMC12006820
